Paper: PMC6102639
Source: Rummagene, which extracts columns of genes from supplementary tables. Genes are given as human symbols even where the study used another organism, and not in the table's order.

Column: mmr-18-03-3314.nxml--A_Subcutaneous_adipose_tissues
Caption: identified in SAT and VAT when comparing patients with obesity to lean patients, respectively (**Table II**)  Differentially expressed genes of subcutaneous and visceral adipose tissues between obese and lean subjectsGeneIFNA10TIGARFAM72AFCGR2ATM4SF19-TCTEX1D2CLEC12ANCEH1AIF1CD86FAM105AHPEPDR1NIPSNAP3BABHD5MYOCDPFKFB3AGTR1ZBTB16CYP4B1TSC22D3CALCRLACACBSLC27A2RDH10B, Visceral adipose tissuesSLFN12LFOSL2SRPX2DHCR24LIPCPER1SLC10A6FPR2FSTL3C1RLFGF2DNAJA1MSMO1SLC25A25AMPD3PDE5AVAV3P2RY10MYBL1APIPHMGB2HIST1H2BHADAM28
Genes (46): ABHD5, ACACB, ADAM28, AGTR1, AIF1, AMPD3, APIP, C1RL, CALCRL, CD86, CLEC12A, CYP4B1, DHCR24, DNAJA1, EPDR1, FCGR2A, FGF2, FOSL2, FPR2, FSTL3, H2BC9, HMGB2, HP, IFNA10, LIPC, MSMO1, MYBL1, MYOCD, NCEH1, NIPSNAP3B, OTULINL, P2RY10, PDE5A, PER1, PFKFB3, RDH10, RUMY1, SLC10A6, SLC25A25, SLC27A2, SLFN12L, SRPX2, TIGAR, TSC22D3, VAV3, ZBTB16
